Gene lists read by software from the paper's tables and supplementary files (Rummagene). Names were converted to human gene symbols, whatever the organism studied; row order is not kept.

Genes (18): SLC39A10, SLC30A5, SLC39A1, SLC30A3, SLC30A1, SLC39A8, SLC30A4, SLC39A7, SLC39A11, SLC30A10, SLC30A2, SLC30A7, SLC39A6, SLC39A14, SLC30A6, SLC30A9, SLC39A9, SLC39A13
Column: tp201683a.nxml--Gene_name
Caption: between the age and BMI for each gene was compared using multiple regression analysis (**Table 2**)  Interaction between age and body mass index, in relation to analysis of each zinc-transporter geneZNT1ZNT2ZNT3ZNT4ZNT5ZNT6ZNT7ZNT8ZNT9ZNT10ZIP1ZIP2ZIP3ZIP4ZIP6ZIP7ZIP8ZIP9ZIP10ZIP11ZIP13ZIP14

Paper: PMC4931611
